Paper: PMC11258540
Source: Rummagene, which extracts columns of genes from supplementary tables. Genes are given as human symbols even where the study used another organism, and not in the table's order.

Column: mmc2.xlsx-WTplusandminuswithNfiltered44_3-Gene_name
Genes (349): AASDHPPT, ACTMAP, ACTR1B, ADAM9, ADSL, AHSA1, AK2, AKR7A2, AKT1S1, AKT2, ALDH18A1, ALDH1A2, ALDH3A2, AMFR, ANAPC13, ANKRD10, AP1B1, AP2B1, APOBEC3C, APP, ARF3, ATF6, ATIC, ATP13A1, ATP1A1, ATP2A2, ATP5MJ, ATPAF1, B4GALT3, BAG6, BAIAP2L1, BCL2L2, BRI3BP, BTBD2, BUB1, BUB1B, C2orf68, CALU, CAP1, CAPZA1, CBR1, CDC42, CDC6, CENPA, CENPF, CEP170B, CHPT1, CKMT1A, CKMT1B, CLN6, CLPP, CLTC, CLUH, CMTM6, COG5, COQ5, COX11, COX14, COX20, CPNE3, CS, CSNK1G2, CTBP1, CTNNA1, CTTN, CYRIB, DAZAP1, DBNDD2, DCAF7, DCK, DCTN1, DCTN3, DCUN1D5, DDHD2, DEPDC1, DERPC, DESI2, DHCR24, DHX30, DKC1, DMAC2, DNM2, DYNC2I2, ECHS1, EEF1A1, EIF2S3, EIF3A, EIF3L, EIF4EBP2, EIF4G3, ENAH, ENSA, ERGIC2, ERH, ERP29, FAM168B, FBXO5, FDPS, FHL1, FIBP, FKBP4, FSCN1, FUNDC2, FXR1, G3BP1, GALNT2, GIPC1, GOLGA7, GOLM1, GORASP2, GPBP1L1, GRB2, GRWD1, GTF3C6, GTPBP1, GUCD1, H2AC25, HAUS6, HBS1L, HES1, HEXA, HMGA1, HOXB9, HPRT1, HSPA8, HSPD1, HYOU1, IARS2, ICMT, IDI1, IGF2BP1, INTS1, INTS10, IPO4, IPO5, IPO9, KATNB1, KCTD3, KIAA1143, KIF2C, LAP3, LAPTM4A, LAPTM4B, LLPH, LRPPRC, LSM14A, LTBP4, M6PR, MAP7D3, MCM3AP, MCM5, MDK, MED16, MMADHC, MPRIP, MRPL3, MSN, MT-ATP6, MT-CO1, MT-CO2, MT-ND4, MT-ND5, MTHFD1L, MXRA7, MYL12A, MYO1B, NAA10, NACA2, NASP, NDUFAF2, NDUFB3, NEK6, NIBAN2, NIPSNAP3A, NIT2, NMT1, NNT, NOL9, NOMO1, NOMO2, NOMO3, NRDC, NTPCR, NUCKS1, NUP210, OCIAD1, OCRL, PABPC4, PAFAH1B2, PAICS, PARK7, PARP4, PAWR, PAXBP1, PDCD11, PDXDC1, PDXP, PFKP, PGAM1, PGD, PGK1, PGRMC1, PGRMC2, PIGS, PIM2, PINK1, PITRM1, PKM, PLP2, PMF1, PMPCB, POGK, POGZ, POLE, PRKCSH, PRKDC, PROSER1, PRR13, PSAP, PSMB2, PSMD3, PSME2, PSME3, PTDSS2, RAB18, RACK1, RAD21, RBBP4, RBM8A, RCC2, RECQL, RFC1, RHBDD2, RMND5B, RNF114, RNF130, RNF167, RPL13, RPL15, RPL19, RPL22, RPL29, RPL35A, RPL9, RPP25L, RPS17, RPS24, RPS25, RPS27, RPS29, RPS7, RPSA2, RSAD1, RTL6, SCP2, SDCBP, SDR39U1, SEC16A, SEC61A1, SERPINB1, SERPINE2, SESN1, SHKBP1, SHMT1, SIVA1, SKP1, SLC11A2, SLC15A2, SLC25A1, SLC25A5, SLC29A1, SLC2A1, SLC30A5, SLC30A9, SLC35B2, SLC39A6, SLC75A1, SMG9, SND1, SNRPA1, SNX22, SORD, SORT1, SPTSSA, SREBF2, SRRM2, SRSF1, ST13, STAU1, STEEP1, TAF9B, TBCE, TCAF1, TDP1, TGIF2, TIAL1, TMC5, TMEM107, TMEM109, TMEM123, TMEM126B, TMEM14B, TMEM219, TMEM38B, TNFAIP1, TOMM7, TP53I13, TPM4, TRAF7, TRAPPC5, TRIM44, TRIM65, TRIP6, TRIT1, TSPAN6, TTC3, TUFM, TUSC3, TWSG1, TYSND1, UBA1, UBE2J2, UBE4A, UBFD1, UFD1, UHRF1, UNC119B, UQCRC1, UQCRQ, URM1, UROD, USF2, USP39, USP5, VRK1, VTI1B, WBP1, WBP2, WDR11, WDR41, WDR45, WDR70, WLS, XRCC3, YWHAQ, ZNF354B, ZNF511, ZNF664, ZPR1
